Paper: PMC13579885
Source: Rummagene, which extracts columns of genes from supplementary tables. Genes are given as human symbols even where the study used another organism, and not in the table's order.

Column: v1.xml-Table_2-Unnamed_8
Genes (5): ACAP3 CAPS NCOR2 NTAN1 FRY

Column: v1.xml-Table_3-Unnamed_1
Genes (7): ADGRA1 DUSP10 FBRSL1 CUX1 NCKAP1 PCCA ADAR

Column: v1.xml-Table_4-ER-negative_N_cases_615_N_death_149
Genes (8): CUX1 SPTBN1 ZNF655 TAF4 CHAC1 DHX15 PIAS1 MAP3K10

Column: v1.xml-Table_4-Unnamed_8
Genes (7): DENND4B ANKRD29 NALF1 SMG6 NUTF2 S1PR1 MYO16

Column: 13058_2026_2327_MOESM2_ESM.docx-2-Unnamed_2
Genes (19): SH3PXD2A MZF1 PRAC2 TDRD10 HOXD9 TGFBRAP1 ZNF154 TMEM132C ACLY AHCYL2 TMC3 PPM1L ECM1 KCNS3 TSPAN15 DVL1 ELAC1 DNM2 ESYT2
